Paper: PMC9709479
Source: Rummagene, which extracts columns of genes from supplementary tables. Genes are given as human symbols even where the study used another organism, and not in the table's order.

Column: Table_4.xlsx-Left_vs_Right-Unnamed_0
Caption: Click here for additional data file
Genes (710): S100A6, SELENOK, RPL39, RPL8, SLC15A3, UQCC2, SPCS1, RPL37, NKTR, OASL, UQCRQ, ECH1, EEF2, ACTB, TMBIM6, RPL7, VSIG4, PRDX5, TMEM14C, MT-ND4L, RABAC1, PLCG2, NDUFS5, RPL11, FKBP1A, LPXN, EID1, MYDGF, COX6B1, HLA-DMA, SNRPF, RPS27, MACROH2A1, FOSL2, ITGB2, RBX1, S100A10, ENY2, SPINT2, LY6E, BST2, COPE, TPM3, CTSB, FABP5, PCBP1, SELPLG, RTN3, RPL41, RAN, UVSSA, ZYX, RPL10A, TWF2, DYNLRB1, CD53, RPL6, TALDO1, SLC11A1, COX4I1, HSPA5, ARPC4, DECR1, RPL36A, DOK2, DAD1, ATP1B1, RPS16, TMEM160, PFN1, NDUFA11, ATP6AP1, ADISSP, ATP5F1C, RPL3, RPL10, ATP5PO, HSP90B1, MT1X, CNBP, SLC7A7, UCP2, CSNK2B, TGFB1, EEF1B2, B3GNT7, NENF, MYH9, MT-CO3, RPS3, MRC1, MSR1, RPL23, ATP5MC1, SOD1, PILRA, EGR1, RPS24, RPL28, COX7A2, ATP5MK, RPS20, SLC3A2, VMO1, RPL26, GLIPR2, DDIT4, MAZ, APRT, SUN2, SELENOS, CXCL16, RHOA, H3-3A, LSM7, VKORC1, COXFA4, BTF3, NDUFC1, UQCR10, ARPC1B, HINT1, NDUFB9, RPL37A, GYPC, CALM1, NACA, COX5A, CNPY3, ALOX5AP, RPL34, CFD, CHCHD10, ATP6V0E1, OSCAR, NDUFB7, LST1, RPS15, SELENOW, CD68, MT2A, POR, OPN3, HLA-DPA1, HLA-DRB5, RAB13, COX6A1, CCL18, PABPC4, TREM2, BANF1, ATP6V1E1, CHCHD2, OSTF1, MS4A4A, ARL6IP1, BEST1, UQCR11, XRCC6, SLC25A1, CUTA, MRPL33, VAMP8, HLA-DRB1, MYADM, PRKCSH, FLNA, TUBB4B, HSPH1, BBLN, EDF1, ARL6IP4, GSTP1, SYNGR2, H3-3B, ATP6V1G1, RPSA, AIF1, LAMP1, ATP5F1D, GM2A, NEDD8, COX17, PRR13, NDUFA1, MT-CO1, IFI27L2, ISG15, RPS6, FCER1G, CAP1, MARCO, NICOL1, UBA52, TUBB, SLC7A8, TYROBP, OST4, DYNLL1, TNFAIP3, C2, SOD2, CTSC, LY96, TUBA1B, HSP90AB1, ANP32B, RPL12, EIF3K, SNRPG, AKR1C3, C1QB, GPD1, BSG, MTPN, GPX4, NPM1, TRPV2, MIF, RPL15, PDLIM1, TMEM258, GPNMB, RPS28, HLA-DQB1, SSR2, IER3, NDUFB3, OCIAD1, HSD17B11, SH3BGRL, TNFSF12, HLA-A, ARPC3, GUK1, TRAPPC1, VPS29, DDX3X, ALDH2, NUCB1, RNF130, LCP1, MT-ND6, RPS15A, ANXA2, FN1, HLA-B, PSME4, EEF1D, COX7C, WDR83OS, ALDH1A1, CST3, FCGRT, OAZ1, APOC1, CD37, RGPD5, HSD17B4, CALM2, POLR2L, LYZ, ACTR2, UQCRC1, RPL18A, UQCRB, COX6C, OS9, UBC, ANXA5, CHMP2A, AKR1C2, RPS10, MICOS13, BLOC1S1, TLE5, RPS27A, RPL9, CEBPB, SNRPB, AQP3, CFLAR, LAMP2, RGCC, RPS21, ANAPC11, NUPR1, NDUFB8, RPL22L1, RPS12, MRPS21, LPL, ATP6V0B, PLA2G15, RPS5, B2M, PYCARD, PTMA, SSR4, NDUFA13, RGS19, LAMTOR1, SERF2, FCGR3A, CANX, FKBP8, RPS25, SLC16A3, YWHAH, PLD3, MT1E, UBXN1, VMP1, ATP5F1E, ELOC, RPLP0, ATP5PF, TMSB4X, GNAI2, COX5B, AGPAT2, COMT, ATP5MC3, PSMB6, RPL32, PEBP1, CTDNEP1, YBX1, PLIN2, SERTAD1, RPS7, NDUFA3, CTSZ, YWHAB, CIAO2B, TMEM50A, REEP5, TMCO1, GNG5, ACTG1, CCNI, C19orf53, ERH, MAP1LC3B, SCP2, RPL30, ENG, SMIM26, CORO1B, VPS28, HCST, ATP5PD, HLA-E, RASGEF1B, RPL23A, BAX, CD63, LAMTOR2, MT-ATP6, RPS29, RHEB, SERPINB1, SUMO2, CD74, LGALS9, PFDN2, MNDA, PSME1, CYP27A1, RPL7A, COPS9, RPS4X, REX1BD, CIB1, FAU, RSL24D1, S100A13, RPL38, PET100, DDX17, ITM2B, DDAH2, C1QC, UXT, G6PD, TBCA, SEC11A, RNH1, FTL, ZNHIT1, FOSB, LGALS1, POMP, RPS19BP1, S100A9, RAC1, CLK1, ENO1, MT1G, EFHD2, RPL36AL, PFDN5, KCNAB2, SECTM1, NOP10, PSME2, FHL1, SEM1, LENG8, MT-ND1, SEC62, SAP18, EREG, NDUFB2, SERPINA1, RPL18, ATP5IF1, RPL19, CARD16, UBE2S, TGFBI, AGRP, NDUFB4, UQCRH, RPL14, MRPL23, TGM2, PHB1, SERPING1, PPT1, JPT1, MCEMP1, RPS14, GNB2, NDUFB11, TRMT112, AKR1A1, CYBA, BCAP31, GNS, ERP29, ABRACL, HLA-DRA, RPL13A, HLA-C, FXYD5, TCEAL4, GADD45B, RPS26, ERGIC3, ZNF207, CD99, RPL35A, RPL5, CAPNS1, CAPG, CFL1, GRINA, C1orf162, TMA7, LRPAP1, MRPS15, TOMM7, MYL12B, HNRNPH1, PSMA7, NSA2, HMGN2, ARHGDIB, RPS27L, LGALS3, GAPDH, LGALS3BP, PGD, TPP1, COMMD6, DBI, RPS8, RPS4Y1, HMGB1, TREM1, SEC61G, H2AZ1, CCDC88A, MT-ND3, AHNAK, GLRX, TMSB10, MYD88, MT-CYB, SLC25A6, MDH1, NDUFC2, EIF3E, WBP2, RPL31, MT-ATP8, RNF181, PPDPF, MICOS10, RPS23, CDC42, RPL4, MMP24OS, SQSTM1, ATP5F1B, SRGN, CCL4, GRN, BRI3, MT-ND2, ATP5MG, SCD, RPL13, ATP6V1F, PGLS, POLR2J, IGSF6, FABP4, IFI27, LRP1, NDUFAF3, GCHFR, EMP3, HLA-DPB1, GPSM3, MYL6, PPIC, RPLP2, CTSL, CD4, LRRC75A, PRELID1, TSLIG1, PTMS, GADD45GIP1, NPC2, MGST3, TAF10, ARL6IP5, CTSD, SNRPB2, SNRPD2, TRIR, S100A4, IFI30, ADA2, RAC2, S100A11, LIPA, RPL29, RPL27, TMED9, FTH1, IFITM3, UBL5, VIM, VASP, TPI1, GMFG, PSAP, TCIRG1, PARK7, SMG1, KRTCAP2, POLR2K, RACK1, PCOLCE2, TPT1, APOE, PPIA, NCF2, AP2S1, COX8A, COLEC12, RAB8A, TKT, PGAM1, CSTB, RHOG, MT-ND4, ATP5MJ, RPS3A, UBE2M, ATP5MC2, PPIB, GTF3A, PEPD, NAP1L1, ARF1, VAT1, GADD45G, EEF1A1, HES1, CSTA, DDT, GNB1, PRDX1, RPL22, C1QA, CLIC1, RPS2, HLA-DQA1, DRAP1, CD9, HNMT, RPS18, CELF1, SH3BGRL3, TMEM256, RBP4, DOCK2, TIMP2, PNPLA6, EIF2S2, UBE2L6, LYAR, CD52, HNRNPA1, LAMTOR4, IFI16, CTNNB1, TFRC, CCL3, ACP5, THBD, ST13, RPL27A, SERP1, LAPTM5, GSN, PTTG1IP, KLF6, RNPEPL1, ATP5MF, NDUFV2, TSPO, CTSA, AP2M1, RPL21, RSL1D1, RPS9, HMGB2, NOP53, FOLR3, NUCLEOLIN, CRIP1, MDM4, CES1, RPS13, BLVRB, NDUFB1, GSTO1, SYF2, RPL24, EIF1, MT-ND5, TXN, CD81, RNASET2, PHLDA3, CTSS, HSPB1, BRK1, TOMM20, RPS11, NDUFB10, MT-CO2, UBB, CTSH, PLAAT3, TLN1, CD151, PHPT1, EIF3J, RPL36, RPS19, CKLF, MZT2B, COX7B, ATP5ME, HIF1A, EIF4EBP1, GAA, LAMTOR5, HIGD2A, HBEGF, SRP14, ERP44, PSMB8, COTL1, ADAMTSL4, MSN, TAGLN2, STMN1, PSMB3, APLP2, FBP1, SPI1, EVI2B, SIRPA, TIMP1, ELOB, ATRAID, SEC61B, RPL35, RPLP1, MYL12A, PKM, RGS10

Column: Table_6.xlsx-infected_subset_cluster_1_contr-Unnamed_0
Caption: Click here for additional data file
Genes (1070): SGK1, SLC15A4, FADS1, ADPGK, BAG3, IST1, SQSTM1, JAML, KLF2, NFKBIA, SERPING1, UBE2S, RPS14, TSLIG1, CMTM6, PDCD10, SIGLEC1, CYBB, FOXP1, PSME1, RPS18, TMEM14C, TTYH3, HSP90AB1, C1D, S100A11, LRPAP1, RCC2, CORO1C, ACTB, P4HB, MSN, RPL36AL, CKS2, NDUFS4, SLC15A3, MT-ATP8, PITHD1, AREG, FRG1, ARF3, SF3B5, ANAPC16, RASD1, DDIT3, PPP1R9B, EIF1B, ELOB, POLG2, DOCK2, NDUFC1, RPL27, UBA52, PHLDA1, WDR82, MSMO1, MT-ATP6, PPP1R10, NDUFS6, RPS15A, LLPH, RPS26, RPL36, MT1X, TADA3, RBM8A, CHCHD10, TYROBP, VCAN, ARL8A, PLD3, M6PR, LAPTM5, RPLP1, IDS, PNRC1, NCEH1, PSMB6, SAMHD1, MT1G, ENSA, TSPO, RGS10, PTK2B, S100A9, RAB5B, BBLN, LITAF, MME, S100A8, SCAMP2, RPS27A, C19orf53, PRKAR1A, OST4, GBA1, ITPK1, TAGLN, RPL19, RPL18, EFCAB14, UQCC5, CXCL2, FKBP1A, DAD1, TPT1, NDUFB1, MRPL34, ARL4A, GDI2, LSM3, SELPLG, NSA2, GCHFR, SLC7A8, RAP1A, RP2, CAPG, SPOCD1, DBI, ISCU, SAP18, TMEM59, LRP1, KRT10, MCOLN1, CMTM7, FGR, NUPR1, ZCCHC2, MYL12A, NOL7, AOC3, IFI30, RPS23, SNX27, SCP2, COXFA4L3, H2AZ1, DDX17, APH1A, GAPDH, CCDC88A, RPS12, CMPK1, SGMS2, KLF4, UQCR11, ACE, BAZ2A, EHBP1L1, GTF3C6, VAMP8, DIAPH1, LPCAT2, PTPRC, INHBA, HSPA6, PNPLA6, A1BG, MAN2B2, C1QA, ATP5MC1, TSPAN3, RPS8, ACOX1, RPL37, STK11, ATP5MF, ABRACL, STAT1, PARP12, IDI1, ATP5PO, LSM5, TMEM127, JPT1, COX5A, EEF1B2, PARVG, RPL9, HLA-DQA1, HMGB1, GTF2I, ATP2C1, HLA-C, NDUFS5, ANAPC11, NDUFB9, ITGAX, IER2, NMB, TMA7, BRI3, CD101, FN1, NRIP1, CDKN1A, MT1F, GTF2A2, MT-ND1, GABARAP, ACO1, CTSH, MT-CYB, ENPP4, RPL22, GSTO1, BLVRB, COX7A2, HES1, TMEM259, FTL, APRT, HSPA5, NEU1, NDUFB10, NDUFB3, ARRDC4, ACP5, HIPK2, ATP5F1C, G6PD, NAA38, PMAIP1, APOC1, HSPE1, COX7B, SDCBP, MFGE8, MZT2B, HSPD1, DDT, AKT1, SORT1, MNDA, SDHC, SUSD6, EIF4EBP2, TRIM22, OAS2, UQCR10, PSMD8, FAM120A, H2AX, CMC1, RPL37A, COPA, RHOG, HSBP1, PAG1, PPIC, EML4, ELAVL1, RPL6, MX1, EIF1, ATP6V1G1, LEPROT, CITED2, RPL39, H6PD, DUSP3, ARPC5, ADM, SLC44A2, DSTN, EIF4A3, TGFBR2, NDUFB8, ATP5MC2, IL13RA1, SNRPD1, RPS13, RNF181, FPR2, GDI1, YWHAB, STK4, CARD16, CTSL, RAB8A, RPL13, ACADVL, MRPL33, NAGA, TSPYL2, PGD, ALDH2, PSME4, SNRPD2, MMP14, ATOX1, SNX17, S100A4, CDV3, TMEM33, SH3BGRL3, CTSA, UNC13D, RHBDD2, PNP, APOL6, S100A10, IL3RA, HMGN1, PARK7, NPM1, IFIT1, HSP90AA1, NCOA4, FCGRT, PSME2, ACVRL1, RPL35, SLC6A6, PARP9, SEC61B, ARPC4, NUMA1, RBMS1, TAGLN2, GPD1, H3-3B, RGCC, SAMD9L, THBD, PCOLCE2, MICOS10, SIDT2, PLEKHO2, EPB41L1, LAMTOR1, PLEC, GADD45B, CES1, VPS72, MYO9B, IDH1, HSPH1, HADHB, GSR, FIS1, MT1E, CBX3, NDUFA13, RPS4X, TMC6, BSG, EEF1D, GPX3, RAB7A, TXNRD2, NDUFV3, RACK1, SMIM14, LGALS9, ATP5IF1, PPDPF, COLEC12, FAU, CHCHD2, RPL30, ZMYND15, AP1B1, EIF3F, BRD2, ATG16L2, DNAJB6, ARPC1A, TXN, BHLHE40, SH3PXD2B, ARLN, RPS6, DNAJB4, ITGA5, RPS15, HLA-DQB1, MRPS21, SKP1, ACSL4, RPL13A, POLR2I, MYL6, PRKCD, B3GNT7, FRMD4A, SYK, RHOA, NR4A2, IER5, SOD1, LYSET, PIK3AP1, CSK, SORBS3, GIT2, CLTC, FAM53B, UQCRB, YME1L1, NDUFV2, SERF2, NFKBIZ, PPT1, DYNLL1, PEBP1, MFSD1, RPL15, PTMA, MTIF3, MT-ND4L, APOBR, ACACB, NDUFB7, PRRC2C, NDUFB2, LIMA1, EIF4A2, STAT3, TBCA, PAK2, COX6C, SMG7, IL4R, SPINT2, GADD45G, MAP2K1, ALKBH7, RPS10, VSIG4, ANXA1, CD53, LIPA, GNAI2, KIAA0930, RANBP1, HSPA8, ERO1A, RTN3, ARSB, MRPL51, RPSA, EIF3J, ZC3H15, ROMO1, FOSB, WTAP, PIM1, RSL1D1, EIF3K, GMFG, NUP93, DCAF7, PPP2R1A, RPL7A, AKR1C3, SCD, PECAM1, ABHD12, POMP, SHISA5, RPS24, ITGB2, SEC61G, TAF1D, ATP6V1B2, EPHX1, ANPEP, LPL, CD4, FNDC3B, UGP2, TCEAL4, CYCS, PLBD1, AMIGO2, CELF1, FOS, IER3, STMN1, CLPTM1L, MBD3, PER1, LARP1, SUB1, COX6B1, KCNAB2, MT-CO2, GADD45A, SSBP1, LAMTOR5, OSTM1, RPL23, MIF, CACYBP, GNS, CCL3, UQCRQ, HINT2, PRDX6, MYH9, GLUL, RPS29, LAP3, VEGFB, ZFHX3, CEBPB, CTNND1, CCL20, S100A13, FCER1G, LMBRD1, RAB31, SKIL, RPN1, DRAP1, NACA, CSTB, MRPL57, CHORDC1, MRPL20, ALDH3B1, SPATA13, CREB3L2, UXT, SMDT1, CASP8, TXNIP, ERGIC3, SPRED1, ZNF217, RPS19BP1, G6PC3, COLGALT1, FTH1, CWC15, CSNK1A1, RGS2, SUN2, PSAP, NDUFAF2, DCAF12, RPS5, SLC38A2, AIF1, TBC1D9, ADAMTSL4, UBL5, SLC27A3, EIF2S2, MAP1LC3B, KGD4, RPL22L1, WNK1, SLC71A2, TMSB10, AQP3, TRA2B, GPCPD1, SERP1, CTSZ, TCF7L2, RSRC2, BLCAP, MRPS18C, HEXIM1, GPRIN3, TPP1, RNF149, SMIM26, SEM1, FPR3, USF2, PEPD, CIAO2B, CAPZA1, UFC1, COMMD6, RSU1, PET100, ATP5MK, MAGOH, TMEM258, RNASEH2C, RPS27, UQCRH, UQCC2, ATP6V0E1, LRRC75A, SIVA1, PDLIM1, RPS9, RPL23A, SLC25A5, ARHGDIA, ID3, PSMB10, SIRPA, PARP4, H1-0, CCL4, PDE4A, RPS27L, RPL31, SERTAD1, MYDGF, TGOLN2, SRSF7, SLCO2B1, RPL8, SYF2, PCSK7, CD68, ARHGDIB, SGPP1, CYSTM1, RPL21, COX7C, TGM2, ANXA5, MAN1A1, ATP5F1E, MGST3, TMEM123, ZFAND2A, NDUFA1, H2AJ, CSKMT, ENG, SRSF3, LTA4H, SAT1, STAT6, ATP5PD, PTBP3, TUBB4B, HCST, ATP6V1A, RPS6KA1, C1orf162, CTSS, BTF3, MCTS1, NDUFA12, FABP4, LSM6, CXCL16, PABPN1, LGALS1, CFDP1, CXCL3, PLXND1, PFDN5, LGALS3, UBB, HSPA2, RPL5, EIF3H, COX6A1, MT-ND2, ARHGAP30, ACAT1, COTL1, GDF15, ARF5, PRRC2B, HSPA1B, IFNGR1, ZFP36, MRPL14, SELENOK, KCTD12, PPP1R15A, RSL24D1, REEP5, MEGF9, LCP1, PFDN4, ESD, HMGN2, RPL18A, ITGAL, NDUFB11, JUN, NEDD8, GLRX, SEC62, RPA3, CARM1, SRSF2, UQCRC1, OPN3, ALCAM, DYNLRB1, SNRPE, GM2A, RPL34, ACTR3, FKBP5, FUS, SLC17A5, PIEZO1, PCBP1, CST3, NDUFA2, ACTN4, MAF, ABR, RNPEPL1, PRDX5, RPL12, SELENOH, DNASE2, FOLR3, ACER3, LMNA, DNAJC15, CCND3, RPS20, IFI27, TNS3, CAPNS1, UBC, ATF6B, SLC20A1, COA6, HNRNPUL1, FABP5, DNAJA1, PLCG2, IGF2R, SYMPK, RPL17, RPS17, CTDNEP1, MRPL18, SKI, ARAP1, TMEM63A, SERINC1, MT-ND6, TFRC, PIN4, RNF213, RPL24, EIF3E, SELENON, SNTB1, MBNL1, LY96, SNX3, TMBIM6, GRN, DDX5, FKBP8, AHNAK, SPN, MRPL54, MYO1F, PSMA1, HPCAL1, RPS7, ALDH1A1, CD9, GSN, AGPAT2, HSPA1A, ZNFX1, XPO6, NHLRC3, MT-ND4, YBX1, SLC16A3, ERH, LPCAT3, PTAFR, ALOX5AP, POLR2K, EIF4B, TMEM256, NABP1, ETNK1, ZBTB7B, MT-CO3, CD300LF, UBE2Z, CELF2, NCSTN, GABARAPL2, TIMM8B, CDC50A, HBEGF, VDAC2, AIMP1, VASP, ABCG1, TRIM14, RIN3, HLA-B, SP1, MTLN, PLEKHA2, UTRN, COX17, MDH2, CRIP1, IFI6, SET, SLIRP, SCPEP1, MT-ND5, DUSP6, MRPL52, TXNL4A, HLA-DRA, CD83, RARA, SDR42E2, CSTA, QSOX1, SPNS1, PSMA4, ATP5MG, RAB10, G3BP1, HEXA, MAN2C1, ANXA7, SNRPG, CCR1, HLA-DRB5, GPI, RNPEP, SEL1L, CLEC2B, CRTAP, DEFB1, ACTR2, ZNHIT1, RAB5C, C12orf57, DUSP1, DNAJB1, NCKAP1L, USP22, KMT2C, SLC11A1, NDUFB5, COX5B, HEXB, GRK2, RSRP1, EDF1, CYFIP1, RPS25, PPP4C, CCL18, S100A6, HINT1, EVL, DEK, RPL7, SOD2, DYNC1I2, NUCB1, CHURC1, YWHAZ, ELOC, IFI27L2, AMD1, BPNT2, CMIP, NR4A1, ENY2, LSM8, TAPBP, COXFA4, SLA, ERP29, NDUFA3, RUNX1, RWDD1, TOMM5, SERINC3, RPS3, RPL32, HIGD2A, RREB1, TIAM1, IQGAP1, CANX, THBS1, ID2, ATP5ME, RPL38, MOB1A, IFRD1, CXCL5, NR1H2, MT-ND3, DDIT4, HLA-A, PKM, MRPL47, DOCK8, DDB1, FLVCR2, REX1BD, ADA2, MT-CO1, OSTC, ARPC3, CD52, DNAJA4, POLR2L, SLC19A3, EGR1, GLDN, KRTCAP2, TMED9, ATP5F1B, SLC43A2, JUNB, SPCS1, DDX21, GNG5, MT2A, COX4I1, PFKL, FLOT2, VOPP1, PTGES3, MYLIP, BCL2A1, PHLDA2, LGALS3BP, RPLP2, ATP5MC3, RPL26, RPS21, RPL3, IL2RG, RPL29, TOMM7, TXNDC17, TMEM248, SEC11A, AP2S1, RNF130, TSPAN14, NOP10, MPC1, ARHGAP18, COX14, GAA, CDC42, CIITA, ATP5MJ, RPS19, HADHA, ATF3, RAN, SLC3A2, RASSF5, PLAU, CAPZB, ADAR, MAFB, TLR4, SLC8A1, TNFAIP2, RPL41, EP300, CD82, PARP10, PAPSS1, OLR1, C2, NDUFA11, COPS9, DDX3Y, ST13, RPL14, NDUFB6, WDR1, SYNGR2, RPL36A, ABHD2, LSM7, ACSL1, DPP7, RPLP0, PLK2, RPS4Y1, MGST1, SELENOS, GNAS, ATP6V1H, SUMO3, CD74, RBIS, ETHE1, ATP6V1F, GTF2H5, NDUFA6, CXCL8, METAP2, RPL11, ARPP19, SPG21, RPS3A, TLE5, SNRPB2, TBC1D10C, CHCHD5, XBP1, TCP1, PFDN2, OGFR, BMPR2, TUBB, HMGN3, HNRNPH1, MOB3B, NDUFB4, PTPN6, FUCA2, MYD88, RAC2, RILPL2, MTPN, RPS28, ANOS1, RPL10, BAG6, TNFAIP3, SEMA3C, GNAQ, SRP14, HNRNPH2, ACTG1, AGRP, ANXA2, TWSG1, CYB5A, B2M, INTS6, DMAC1, TNF, ANXA11, BAX, PSMA2, RPS16, NDUFC2, CAPRIN1, PLXDC2, VAT1, ANO6, ST3GAL2, MRC1, RPL35A, PSMA7, PDCD5, ATP5PF, TMT1A, ANP32B, RPL10A, SCARB2

Column: Table_5.xlsx-infected_subset_cluster_1-9-12-Unnamed_0
Caption: Click here for additional data file
Genes (2043): CLN8, GLA, OAZ1, DDX5, ZNF844, NRIP1, FKBP2, PTK2B, PRPF40A, TP53BP2, STAC, TAGLN, M6PR, BSG, PSMA7, ZC3H12A, RUNX3, NR1H2, CCT8, TSC22D2, ZFC3H1, PLSCR1, GIT2, CD74, ITGB8, ADH5, GCLM, EIF2AK1, HIPK2, QPCT, MAP2K1, FCHO2, FAM133B, TIPE2, RPL27A, LARP4B, FOS, PPCS, PIGT, COPG1, FARP1, RAB13, SECISBP2, TAF15, UQCR10, PSMF1, HBP1, BCL2L11, SND1, SKP1, AP1S2, SOD1, RPL37, HSPA5, SIGLEC1, GBP1, DAB2, IMPDH1, FLVCR2, RARA, ACSL4, IARS2, LTBR, ACADVL, EMC7, MAPK1, AZIN1, SKIL, PPDPF, FKBP1A, UBALD2, ANP32A, CYB5D1, EHD1, TXN, TPI1, THBD, GRB2, UBE2L6, NARS1, AREG, LAMTOR5, PTGES3, ETF1, KPNA2, B2M, CREG1, NCEH1, EIF2AK3, HIBADH, RAC1, KTN1, BECN1, TAMALIN, XBP1, HK1, BTG2, COX17, KMT2E, ARMC8, C1QBP, ARID4B, TIMP2, CHML, MASTL, PTBP3, GAK, BAG3, TSPYL2, SETDB2, CREM, PLD3, HNRNPUL1, GADD45G, FABP4, FLCN, SCAMP2, CTSA, TSC22D3, CAPNS1, ARL5B, CSKMT, GLG1, OSTM1, PTMS, TOP1, PPP1R2, B4GALT1, RSRP1, ATN1, TMED9, PDCD6IP, RRBP1, EIF3G, TAX1BP1, GCLC, USP25, HEXB, TNFAIP3, PCOLCE2, SMAD7, SIRT1, ZNF800, ALCAM, MYO9B, CHD3, FKBP5, IDI1, SYNGR2, ANXA7, IL7R, ARPC5, SAMD8, DDX3Y, RPL4, SCAMP3, ARF3, RAB6A, CALM3, CD82, PMP22, PCF11, EIF2S2, PDE3B, RETREG3, ARL11, TMBIM1, JAG1, CD37, MAP2K2, C1QB, TCN2, XPO6, SUMF2, BBLN, ALOX5, FCGR2B, SASH3, DPY30, MFGE8, SPPL2A, TUFM, RPS20, AP5B1, BAX, BAZ1A, TTC19, NFKBIB, NDUFB8, PRKACB, FBXO30, MAPRE1, BCL2A1, VMP1, PNPLA8, PPP1CA, OPN3, RHBDD2, TENT5C, MRPL18, NABP1, HMOX1, INTS6, SLC1A3, OCIAD1, AKR1C2, HP1BP3, RPL28, SMCO4, LRIF1, TMEM160, TRIM44, COTL1, MYADM, USO1, PPIA, MAP3K2, MFSD2A, BTG1, GOLGB1, HACD3, MPDU1, RPS7, FHL1, MRPL16, HNRNPC, CREBL2, HEXA, ACTG1, C1orf162, SLC25A37, IL6, STX11, UNC5B, EZH2, ATP6V0B, GSTP1, IL1B, ATP2A2, TRIQK, JMJD6, ZBTB21, PCED1B, DOK3, NMB, CDKN2AIP, LIMA1, SHISA5, PSAP, CD151, TSPAN3, SLC25A46, MAN1A1, SNRPD3, DEDD2, PNRC2, SCOC, CD9, ARF4, G0S2, STARD7, GM2A, DSE, AOC3, DNAJA4, NFKBID, SLC16A10, CTSS, SOCS3, TMEM123, SPINT2, SEMA3C, SPCS1, AGO2, MBD2, PLAUR, PARP4, MRNIP, ODC1, NUFIP2, TUBB, COPS6, HLA-DRA, TANGO2, RPL22L1, JUNB, SLC7A11, RAB21, CD163, NUCKS1, CNOT2, ATP1A1, MCL1, RAB8A, FFAR4, HMGN2, LYAR, FCER1G, LSAMP, CKS2, RALA, TBCB, NCLN, NIPSNAP2, CLK1, SCAND1, SRSF2, TRAF1, SVIL, ACER3, RHOT1, AGRP, KCNN4, GPBP1, C17orf67, TSPO, PHF3, PFN1, MGST2, IFRD1, UBTD2, HNRNPUL2, ATRAID, PSMB9, LCP2, SEC61A1, MX1, SPATA13, HLA-B, PLA2G15, HLA-DRB1, SLC38A2, GET3, SELENOF, COX7A2L, ERGIC1, SLC29A1, RNASE6, DDX42, CSTA, ANXA5, FKBP8, ATF4, GPRIN3, RNF13, HLA-DPA1, HVCN1, APMAP, CBX4, UBE2D3, ELOC, NOP53, CNDP2, RPS11, ACTR2, PDCD6, NDUFA1, NCOR1, ABHD14B, IL6R, EPC1, GAA, ENPP4, IL6ST, IQGAP2, HERPUD1, FPR2, RPL10, ATP5F1C, BBX, GANAB, LYZ, FBXO11, SGK1, STX3, MCOLN1, CCL18, COX6B1, UBE2L3, NAPRT, CHKA, SSB, PEBP1, IL2RG, RER1, TREM1, PSMD12, TMEM120A, DARS1, ARHGDIB, PSMB3, APOBR, CYFIP1, PFKL, EPB41L1, ZMPSTE24, TMEM106B, ESYT1, GOLM2, TIMP1, ZNF358, SPG21, SLC2A3, CTSL, DNTTIP2, PPA2, VPS72, WDR74, EIF4EBP1, MVP, ATF7IP2, RAB31, CREB5, CCL3, OTUD1, SCIMP, ADA2, ARG2, CDC42SE1, KDELR1, MLST8, BPNT2, DGLUCY, VOPP1, CDC50A, PSME2, RPL34, CCRL2, PPP2R5C, MRPS5, TALDO1, DUSP5, NBR1, MT-CO2, CEBPD, CAPZA1, LDLR, MR1, BTBD19, YWHAB, B3GNT5, NCKAP1L, TMEM248, SLC8A1, NAGA, CLIC2, ACP5, STIM1, PGD, SELENOM, FUS, TECR, DHRS9, C3AR1, RIN3, RPL26, GNAI3, CANX, SSR1, BRD2, CDKN1C, MPV17L2, SRGN, MAP3K8, HADHB, GALC, TSLIG1, MYO1F, FN1, RBL2, ELF1, FLOT2, SORT1, GPD1, SSR4, KLHL24, PELI1, HAPSTR1, PILRA, OLR1, TMEM50A, GRINA, PLEKHG2, ERN1, PRDM2, PIM3, DUSP10, GSTO1, USP53, ECHDC1, TENT5A, RLF, ARC, EIF1, CD302, IAH1, HLA-DQB1, RTL8C, UPP1, DENND4C, VKORC1, PTPN6, DOCK8, TRIR, GTF3A, MXD1, VPS41, JMJD1C, ZFAND2A, RBM5, TUT7, ATP6V1G1, TUBA1A, BCAT1, FAM120A, SERF2, RPS10, PLBD1, TRA2A, ZBTB1, RNF138, ELAVL1, SLC47A1, PLOD1, SKIC3, CD53, ZFYVE16, VAMP8, COPE, DYNLRB1, CD81, NR4A3, EFCAB14, KLF6, RPL35A, HADHA, PNP, ARAP1, PFKFB3, ATP5PD, LY6E, SEL1L, FBXL5, BCL3, LPCAT2, ADM, NDUFAF3, FTL, PAK2, TTC3, LCP1, VEGFA, LONRF3, IFIT1, RASGEF1B, SLC15A4, FUCA1, SRSF5, RBM8A, SNRNP27, TRHDE, FOSB, MOB4, SLC7A8, SFPQ, KAT8, HSD17B4, CTBS, GNB2, HLA-DQA1, ARRB1, GLS, ADTRP, TAGLN2, PIM1, PYCR2, RBBP6, SUMO2, SEMA6B, CGAS, RABL6, TP53INP2, CTDNEP1, ZFP36, DST, LAPTM5, EPRS1, ITGAL, ARL2, LRP1, STXBP2, ZBTB43, NDUFB10, PDGFC, ERAP1, SLAMF7, ATF3, GPSM3, AKIRIN1, PSMB2, SERTAD2, SERPINB6, UBE2S, HHEX, KLF10, RAB11A, PHLDA1, NSUN6, ZSWIM6, HSD17B12, PSME4, PABPC1, MAFF, RPS15A, AXL, MYL12A, CCND3, CASP8, UAP1, COLGALT1, BCL2, G6PC3, CFL1, CSNK1A1, HSP90AB1, PPP6R1, C1QA, TBC1D10C, NPM1, SLA, TLE4, PIP4K2A, BZW1, WBP2, NARF, SMIM14, PGK1, AKAP9, CSF2RA, CHD2, CHMP1A, JPT1, ERP29, UBB, RAD23B, SLC75A1, RPS27, REEP3, STUB1, DUT, TRAM1, TAF10, SORL1, MEF2C, ARL4C, RBM42, SUMO3, MARCO, CORO1C, LUZP1, TAF1D, PTPN18, FSCN1, PHACTR4, ARL6IP4, SDHD, TGM2, ABCG2, HEATR5B, PLK2, PRDM1, ADAR, MMP24OS, HSPA1A, ZC3H13, TUFT1, TNFRSF10B, MAP2K3, PLCXD1, NBPF19, HCAR2, AHR, CSK, TMOD3, COPRS, SELENOK, TWF2, CCDC6, ACTB, MIIP, SEPHS2, GCH1, BASP1, DOT1L, GHITM, NUPR1, ID3, MOAP1, CORO2A, MALT1, ARRDC3, CRTAP, SAMD9L, RAN, NCF2, BLOC1S6, CHD1, EGR1, LARP1, SLC35F6, H2AZ1, ZMYND15, HMGN3, NUDT4, NRIP3, GRK3, ATP5MC2, PTMA, HSD17B14, MYL12B, RGS19, SLC7A5, SUGT1, WSB1, IRAK2, MT-ND4L, WDR1, INF2, PDIA4, LY86, DNASE2, ARFGAP3, PRKACA, RIT1, DBNL, SPCS3, ITPK1, SLC5A3, RCAN1, HSPA4, TMC6, CAP1, OAS1, ARSB, PHACTR1, MDM2, LAMTOR1, SPN, TXNRD2, CSDE1, SERINC3, IDH3G, ACO1, RAB11B, CCNL1, DCTN1, CHLSN, ETS2, OSBPL1A, ZDHHC24, DECR1, SMURF2, ADAMTSL4, SLC30A1, TIPARP, AKR1C3, IL13RA1, AHSA1, CD99, ACACB, HIF1A, PHPT1, NICOL1, SECTM1, ATP6V1F, MS4A4A, ITGB1, GPAT3, MT1X, UBASH3B, B3GNT7, DOK2, TOB2, PABPC4, GNA13, CDCP1, TMEM230, ABCG1, RRAD, HNRNPA2B1, ATP2B1, GBA1, PPP1R9B, UGCG, RAB5B, HAVCR2, PLOD3, S100A13, EMC10, CSNK2B, FCGR3A, TET2, HNRNPA1, LIMD2, MEF2D, KDM6B, AP2S1, CD44, ZNF326, ATL3, SCD, ZC3HAV1, TNS3, COX6C, BCAP31, TOPORS, WWTR1, MSN, TMEM147, PARP12, PECAM1, DUSP4, MS4A6A, SARNP, ANKRD28, DHRS7, MPST, ADNP2, ASAH1, MAN2B2, AQP3, PHB1, ZFAND3, PLEK, RBMS2, PIK3AP1, TRIM25, RNF19B, RIPK2, ABHD2, SAMHD1, UQCR11, HCK, VPS35, H6PD, COXFA4L3, ATP6V1E1, WNK1, HLA-E, DBF4, STK17A, RWDD1, LMNA, IFIT3, COPZ1, SLC12A9, SERPINH1, CLPTM1, TMCO1, MARVELD1, RAP1A, CALM1, YBX3, PDLIM1, CD164, ALDH3A2, RPL23A, RHOA, TUBA1C, TRIM22, HSPE1, GPATCH2L, YTHDF3, RND3, VASP, SHTN1, DTX3L, G6PD, TNFSF9, WASF2, MOB1A, ZNF524, MGST3, CCPG1, MCEMP1, MTPN, SPATS2L, DNAJB1, CD68, HMGCS1, CAMP, PRX, GNAQ, MAP1LC3B, IL10RA, RGS12, VMO1, LSM6, SLC35E3, PSMG2, GTF2H1, KLHL21, KHDC4, CRADD, TLE3, BCL6, DDX3X, ARPC3, FBP1, ALOX5AP, NDUFB7, ABR, ICAM2, H3-3A, H1-0, EIF5, GGNBP2, ECH1, EPHX1, NDUFS7, CTSB, TMEM63A, ZNF217, SLC3A2, VAT1, CAT, TAF4B, IQSEC1, TBXAS1, APOC1, RAB1A, EDEM2, DNM2, RPL5, PPM1D, GLDN, EEF1B2, FERMT3, CALCOCO2, NOP58, SLC31A1, UBE2E2, PSMB5, XRCC5, ZNF207, MKNK1, CACYBP, H3-3B, ACKR3, CD109, ACTN4, COQ10B, GPX3, IER5L, OS9, STON1, FAM162A, MMD, UBE2A, NINJ1, RNASEK, GDI1, ATP6AP1, NDRG1, PAG1, IFI27, PRELID1, LAMTOR3, SERPING1, TULP4, TM6SF1, CWC25, PPP1R10, TMSB4X, FRMD4A, SERINC1, PPARG, FOSL2, DNAJB9, EML4, LEPROTL1, CORO1A, CCT5, GADD45A, RIOK3, ANP32B, ARHGAP18, RPS3A, PGAM1, CHID1, TRA2B, HPCAL1, MORF4L2, GPI, TYROBP, S100A4, TMEM259, RELT, NFKB1, RPS25, MSMO1, RPL24, PPP2CA, MT-ND5, RABGEF1, NPC2, PIP4P1, NAMPT, CYB5A, MT1E, NCOA4, SGPP1, PSMB4, CCDC88A, MAFK, ENG, RNF149, SIAH1, CUL3, SIRPA, MAPK6, JAML, ELOB, SPNS1, S100A11, RHEB, TRIM14, PKM, TNFAIP8, GNB1, ING1, SOX4, TMBIM6, SMG1, REL, RNF213, UBXN4, RETREG1, KATNA1, QSOX1, TRIB1, SCML1, ADCY3, POU2F2, ARPC1A, BIRC3, GTF2I, GSN, MCTP1, RTN3, ZNF589, RASD1, ZBTB2, HSPB1, HSP90AA1, TRIO, ATP5MC3, GPNMB, PTPRA, SDHC, PYCARD, SRSF3, KIAA2013, ZNF503, AMIGO2, CYBA, GLUL, APOL6, S1PR4, PRPF8, UBE4A, PRPF38B, XRCC6, PTPRC, APH1A, RETN, COXFA4, CPEB2, SLC25A44, SQSTM1, SUB1, WASHC4, DCTD, MEGF9, MAFB, KIF1B, KMO, TADA3, SON, DDX17, RNPEPL1, GPR132, MACROH2A1, HBEGF, ITGA5, NDUFS3, GLB1, CD69, ITGAV, SNX17, SLC25A33, SIDT2, SLC7A7, MIDN, ACVRL1, LEPROT, AKR1A1, KIF16B, YTHDC1, FUCA2, ISG15, PHLDA2, PLAAT3, ZNF622, MYC, SCP2, SLC20A1, TNFAIP6, AFF4, HLA-F, S100A8, PCYT2, RGS16, HLA-A, UBE2D1, ANXA4, RAB10, BHLHE41, EVI2B, GCHFR, MRPL41, NCF4, APIP, DCXR, PPP4C, ATF6B, CITED2, ANKRD12, DOCK11, PRR13, SAT1, IRS2, TEX10, VPS28, ERICH1, PARP14, CENPB, MAT2A, CREBRF, HNRNPH3, EIF4B, RPL8, CCL4L2, PTPMT1, SF3B2, RPL39, PKNOX1, CHORDC1, MYLIP, HNRNPR, MGAT3, FAR2, APOE, MRC1, NFKB2, TMBIM4, IFI30, AKT1, TSC22D1, WAS, GLIPR2, ABL2, TMED4, FPGS, OSBPL11, ADAM8, NDUFA3, ITGB5, KPNA4, EIF1AX, SPP1, MRPS34, WARS1, PHLDA3, BTBD7, SAP18, MICAL1, PPP2R2A, NDUFV1, SPRY1, CEBPB, TSPAN14, LYN, HSPA1B, ID2, AKAP13, PDE4DIP, MBD3, DYNC1I2, FBXO7, NCSTN, STK17B, FGD2, HCLS1, IER5, MRPS21, AAK1, SLC16A3, EIF2AK2, SNIP1, RPS27A, ABCA1, SELPLG, TMEM165, NDUFB1, CCL3L1, CES1, BACE1, GNAI2, JUN, SLC6A6, RNMT, PRKCSH, STAT1, PARP9, RPS2, RPS9, PRDX3, UBAP1, ERF, MME, RASSF3, IFI6, TES, TCF7L2, FCGR1A, ARIH1, AGPAT2, IVNS1ABP, CLDN7, SEMA4A, TMEM219, SSR3, CLIP4, CNPY3, RXRA, DNAJB6, PSMC3, UCP2, CXCL5, NEU1, RNPEP, FDX1, DYNLL1, FGD5, VEGFB, EIF4EBP2, CXCL1, WDR83OS, LRPAP1, MAP4, FKBP4, ARL8A, RPN2, H2AX, HSPA9, TUBB2A, HNMT, ERO1B, SERTAD1, UNC93B1, SOAT1, USPL1, EIF5B, TAPBP, FAM53B, SRSF10, SNX27, ZNHIT1, WEE1, ACE, SOCS1, KCNE3, ZFP36L1, GRN, PSMB8, BTF3L4, SPARC, ADPGK, ID1, JMY, ATP5F1B, GADD45B, C1QC, ADISSP, ACAT1, FNDC3B, KCNAB2, GALNT1, CPNE3, RPN1, HNRNPH1, CDC42, LIPA, SETX, MS4A7, ECHS1, GSTM3, GADD45GIP1, TPP1, HSD17B11, SLC25A11, BLVRA, LAMP2, THEMIS2, CSRNP1, PLEKHO1, RELB, SPHK1, IDH1, CLPTM1L, CNBP, ARF1, IMMT, ARHGEF28, POR, PTPRE, NFKBIA, TMED3, LMAN1, PURB, CHCHD10, ICAM4, BAG4, SMS, PARP10, CTNNA1, RBM25, MTSS1, NENF, PACS2, SNAI1, AGPS, NUSAP1, KYNU, ACO2, CPSF2, MAN2C1, ALAS1, SPCS2, NFE2L2, EZR, KRAS, RPS12, DCAF7, RPS6KA1, CPNE1, TOB1, RNF103, RRAGC, TANC2, FAM89A, HES1, UQCRQ, ACSL3, SPG11, SDE2, IER2, MYD88, ANXA11, RSRC2, HLA-DOA, SH3BGRL, PLEC, OAS2, PPIC, SERINC2, ELL2, LTA4H, SPI1, STAB1, LMAN2, ADGRE2, SOD2, ERP44, RGCC, CD4, CMIP, ITGB2, VPS37B, IDS, TRAPPC1, CYLD, CAPZB, CST3, SPAG9, MOB3B, HNRNPAB, RNF146, SKAP2, BMPR2, F11R, ARID5B, RBM39, IER3, EREG, CD300LF, MAN1B1, GPX4, SASH1, ALDH2, SLC16A1, GRK2, BAG6, ICAM1, SPOCD1, FIG4, SLC19A3, PYGB, HLA-DPB1, NDUFS5, RMDN3, SYK, WTAP, HMGA1, EIF3B, CFDP1, TCF7, RGS2, MLPH, SRSF7, LAMTOR2, SDF4, LPL, DENND4A, HAGH, TMED7, SLCO2B1, TFRC, CEMIP2, PRKAR1A, GNS, AKR1B1, PPIF, RSU1, TBC1D9, ATP5MF, DIAPH1, CPEB4, HSD3B7, ATP5MC1, ZNF267, TM9SF2, STK11, MYDGF, EHD4, OSBPL8, OGFR, STK24, RAC2, CXCL16, OSCAR, ATP13A3, TNFSF14, EIF2S3, DGUOK, TAF7, MYH9, DEFB1, NASP, TFPI, SIK3, TBC1D7, TOMM40, AHNAK, ENSA, PITHD1, METRNL, LSMEM1, NAA50, CCL20, CFLAR, SUN2, TNFRSF10D, UBE2M, SLC31A2, ATP5IF1, LGALS3BP, DNAJA1, DUSP1, SLC71A2, VCAN, CHMP2A, APLP2, NOP56, PRAM1, PCBP2, RYBP, HLA-DRB5, GPS1, SLC15A3, BZW2, PMAIP1, PDIA3, CDC42EP3, TMED10, C1orf52, TUBA4A, GSR, CD84, MT-ND2, TGOLN2, EIF4A2, PTGER4, CAPG, DDIT3, HSPH1, MED25, LMBRD1, GYPC, APRT, CLEC2B, MICOS13, PDCL, BCLAF1, PARVG, RHOG, EHBP1L1, OSER1, CCNYL1, CLTC, NSMAF, CRY1, CTBP1, GMFG, STIP1, BHLHE40, WDR26, NKRF, NHP2, SNX2, SLC25A24, SARAF, CXCL2, IL18, DYNC1H1, FGR, BCAS2, RGS1, HSPA8, NR4A2, PLXND1, COX8A, OTULIN, EIF4A3, CDKN1A, RPS27L, PEPD, IL1RN, CTR9, NDUFS1, TEX264, CFD, UBC, CMTM7, RBP4, CA2, ERRFI1, MT-ND6, CXCL8, EMP3, SLC44A2, ATP5F1A, HNRNPU, DHCR24, MMP9, SELENON, KIAA0930, P4HB, SLC11A2, ETFA, PSME1, MSANTD3, IRF1, MITF, CHD4, STAT6, KLHL15, HLA-C, CCR7, EIF4G2, FMNL2, SRSF6, PFDN5, RABAC1, PNRC1, MACC1, TRPV2, ALDH3B1, NUCLEOLIN, G3BP1, CAPRIN1, PLIN2, RASAL2, HCFC1R1, ARPC4, MYL6, STX12, KBTBD2, NXF1, EDEM1, LIN7C, NDFIP1, TMEM33, NDUFS2, MINK1, PPP2R1A, SPTY2D1, TCP1, ERGIC3, EIF1B, VDAC1, BCAR1, LNPEP, TMEM176B, AGFG1, SLC43A2, RBX1, SKI, PSMD13, MYOF, SPINT1, COX14, CXCL3, YME1L1, FDFT1, MYO6, KLF2, MAT2B, CDC42BPB, CMPK1, TCF4, HEXIM1, SCPEP1, GGA2, USP12, TSG101, C1orf56, TXNDC12, STING1, RB1CC1, SAMSN1, HSPA6, CD63, CYCS, MRPL34, ANAPC11, UBE2B, EIF4E, DCAF12, FAM107B, CXCR4, SLC27A3, HLA-DMA, SFT2D1, RNASET2, ATP6V0E1, C4orf46, ACTN1, SERPINB9, MDH1, WAC, FPR3, ZEB2, REX1BD, SLC25A1, ANPEP, FXR1, TANK, RPL30, PNPLA6, LGALS3, YPEL5, PRDX5, SUCLG2, MRPS6, ANKRD10, SRI, CD300LB, ACSL1, MAFG, DUSP6, ATP10A, ATP6AP2, CYBB, TCEAL9, TNFRSF12A, TLR2, UQCRH, MED13, GEM, SRP14, ACAA2, RNASE1, PAPSS1, SLC11A1, UQCC2, ZFAND5, TMEM127, CREB3L2, KBTBD8, RAPH1, AMFR, RASSF4, TSPAN4, RPL41, PPIB, NAGLU, PRKDC, PTPA, MT-ATP8, TUBB4B, AMD1, DSC2, PSMC5, NFKBIE, MEPCE, CD83, ADIPOR1, UQCRC1, BRI3, ETV3, CPE, CD101, ACOT7, MSR1, ERH, HECA, HADH, NPTN, JUND, EVI2A, SLC38A10, RCC1, RBBP5, ERAP2, CD300A, MKNK2, BCL10, THAP2, COX6A1, EGR3, FNIP2, HSPD1, BCL11A, CYRIA, CSRP1, RENBP, AMPD3, SMAD2, PPT1, GPR183, SNAPC1, PTGER2, SNAP23, NR4A1, C12orf57, ACOX1, CHMP3, FNIP1, PAQR5, UBA52, MOSPD2, PEA15, MID1IP1, HAUS6, HSPA1L, CAPZA2, CPVL, CYB5R3, SCCPDH, TLE5, CHMP1B, MLF2, GABARAPL2, ARSA, EAF1, CCDC85B, COMMD4, MGST1, PTAFR, RAB5C, ZNF331, NAA20, CIB1, ATG101, CYBC1, NFAT5, TGFBR2, HNRNPDL, HMGB2, HPGD, TTC39B, COX5B, HCAR3, ARHGAP30, NAF1, MRPS15, MECP2, GALNT12, PLXDC2, RNH1, NUP93, RPS24, CYP27A1, DDIT4, ATIC, USP38, CHMP5, RHOB, C2, NDUFA11, FCGRT, TXNIP, FAM53C, SQOR, EPS8, RASSF2, ACOT2, IGF2R, TEX2, DOCK2, GLOD4, LAIR1, COLEC12, FBXW7, NHLRC3, COX4I1, PPP1R15B, ZBTB10, CUTA, SH3PXD2B, MDFIC, EEF2, TAGAP, DIPK2A, KLF4, ANXA1, SRP72, BST2, WDR13, CD52, PKN1, RPL36A, ATM, NAPA, TMT1A, PLEKHB2, LDHB, CCT4, PDE4B, ARL8B, ANOS1, REEP5, PSMA4, REV3L, CBR1, ARHGDIA, ZDHHC20, SSU72, SERPINA1, ATP1B1, CTSC, PLCB2, SNTB1, TK2, ABHD17A, TNNI2, AP1B1, UNC13D, BTG3, DUSP2, CTSZ, KDM2A, EIF4A1, YWHAQ, TNF, DNAJB4, RNF130, NR1D2, NUCB1, PPP1R15A, SNN, NDUFS8, AGPAT3, RAB1B, EWSR1, PTGS2, SNX9, ATP5MG, MAZ, CERS2, PSMD4, MFSD1, EMP1, ATP5F1D, BRK1, HCST, DYNLT3, PIM2, GUK1, VPS13C, IL1A, NDUFA13, SEC62, NFKBIZ, DHRS3, JARID2, ADRB2, MARCKSL1, SERPINE1, GSAP, KARS1, LGALS9, DPYSL2, STOM, PSMD3, CELF2, ABHD12, RFX2, GUSB, BAIAP2, RBBP4, FADS3, LACTB, RILPL2, UBE2G2, NEDD9, GNAS, CTSD, ZYX, TMEM107, CD55, SIRPB1, CCL4, RBMS1, AIP, ENOPH1, GTF2B, NPIPB5, NRARP, NCF1, GCA, C6orf62, IL1R2, RASGRP3, ARL4A, MT1G, TRMT112, EID1, VSIG4, ITIH5, PTTG1IP, OSTF1, FOLR3, LHFPL2, SIN3A, TKT, POLG2, MNDA, COMT, PLK3, TRIOBP, ZNF281, LAMP1, FLII, HSPA2, RNF145, ATP6V1H, EIF5A, BLCAP, TMEM179B, NFIL3, PIAS1, PSMB1, MEX3C, ZYG11B, EGR2, ITM2B, NLRP3, HES4, TGIF1, HSP90B1, OTUB1, ALDH1A1, ANKLE2, CCT3, TCIRG1, ARRDC4, CSTB, NR1D1, MGAT1, INSIG1, TMEM59, USF2, CORO1B, MMP19, SLC25A6, MIMS1, ST3GAL6, THBS1, TNFSF12, LSM4, TLR8, CD46, SYNJ2, MARCKS, NDUFB2, APOBEC3C, CPPED1, CTDSP1, BLOC1S1, SLC8B1, S100A6, FOSL1, SORBS3, AP2M1, CD47, FAM241A, DPP7, INHBA, HSD17B10, MT2A, IFNGR1, SP1, CCL2, AZI2, ANKRD37, FILIP1L, ARRB2, EVL, SERTAD3, ARPC1B
